Paper: PMC12563707
Gene lists read by software from the paper's tables and supplementary files (Rummagene). Names were converted to human gene symbols, whatever the organism studied; row order is not kept.

Column: biomimetics-10-00708.nxml-Table_4-Funtion
Genes (10): ATP5PF, F9, F5, F12, F8, F3, F10, F2, F7, F11
